Paper: PMC8124392
Gene lists read by software from the paper's tables and supplementary files (Rummagene). Names were converted to human gene symbols, whatever the organism studied; row order is not kept.

Column: ijms-22-04851.nxml--Silenced_DUB
Caption: USP7; 20 for USP9X; 3 for USP11; and 23 for UPS42 (Figure 3A and **Table 1**)  Putative deubiquitinating enzyme (DUB) substratesUSP1PCNAGLULUSP7GABPARPL29RNF2CREB1MARCKSUSP9XRPS25CCND2TMEM259AAMPVHLSEPT6MICALL1CCDC124CORO7DLG3RPL13ATCP11L2GPRASP2ARAFGNA12ZNF598ZC3H15CEP170PDIA4USP11UBE2L3RPS7USP42WARSCUL2UBR7CPDARHGAP17SETD3GTF2H1CORO1CHMOX1PRKAR2ADNAJC21FUBP3PES1SMARCD2LSRIFT81RAD50PJA2PSMC6BUB3BTBD2
Genes (54): AAMP ARAF ARHGAP17 BTBD2 BUB3 CCDC124 CCND2 CEP170 CORO1C CORO7 CPD CREB1 CUL2 DLG3 DNAJC21 FUBP3 GABPA GLUL GNA12 GPRASP2 GTF2H1 HMOX1 IFT81 LSR MARCKS MICALL1 PCNA PDIA4 PES1 PJA2 PRKAR2A PSMC6 RAD50 RNF2 RPL13A RPL29 RPS25 RPS7 SEPTIN6 SETD3 SMARCD2 TCP11L2 TMEM259 UBE2L3 UBR7 USP1 USP11 USP42 USP7 USP9X VHL WARS1 ZC3H15 ZNF598
